Gene lists read by software from the paper's tables and supplementary files (Rummagene). Names were converted to human gene symbols, whatever the organism studied; row order is not kept.

Genes (7): PDIA5, IL38, ABO, IL16, IL2RA, IL6R, BCO2
Column: fimmu-12-647588.nxml--Nearest_gene
Caption: demonstrated in Figure 1 . We selected instrumental SNPs associated with circulating ILs ( **Table 1**)  Single-nucleotide polymorphisms selected as instrumental variables associated with circulating interleukins and their associations with multiple sclerosisP-valueRNU6-1180PIL1F10IL2RAABOIL6RIL16PDIA5BCO2DPY30/SPAST

Paper: PMC8081970
